Paper: PMC8672267
Source: Rummagene, which extracts columns of genes from supplementary tables. Genes are given as human symbols even where the study used another organism, and not in the table's order.

Column: jast-63-6-1247.nxml--Molecule
Caption: the testis was similar to the findings from real-time PCR analysis (Fig. 3B and **Table 2**)  Results of immunohistochemical analysisLeydig cellCSTARCYP11A1CYP17HSD3B1HSD17B3CYP19
Genes (6): HSD3B1, HSD17B3, CYP17A1, CYP11A1, STAR, CYP19A1
